Paper: PMC12450603
Gene lists read by software from the paper's tables and supplementary files (Rummagene). Names were converted to human gene symbols, whatever the organism studied; row order is not kept.

Column: CCS3-19-e70045-s001.docx-0-Node_name
Genes (26): SIRT1 POT1 SIRT6 EZH2 NUAK1 CDKN1A MYC CDKN2A ATM CDK6 RSL1D1 CDKN1B TERF2 MAPK14 RB1 SP1 E2F1 IL1A BMI1 WRN ID1 TP53 FOS CDK4 CDKN2B PML
